Paper: PMC12111643
Source: Rummagene, which extracts columns of genes from supplementary tables. Genes are given as human symbols even where the study used another organism, and not in the table's order.

Column: ijms-26-04650.nxml-Table_1-Receptor
Genes (6): EGFR FGFR1 HDAC6 MMP2 MMP9 PDGFRB
